Paper: PMC4222937
Gene lists read by software from the paper's tables and supplementary files (Rummagene). Names were converted to human gene symbols, whatever the organism studied; row order is not kept.

Column: pone.0111714.s005.docx-0-GENE_SYMBOL
Caption: into Chk1 function identified the RRM1 subunit of Ribonucleotide reductase as associating with Chk1 (**Table S1**)  Identification of Chk1 interacting of potential Chk1 interacting proteins in proteomic screen. (DOCX)  Click here for additional data file
Genes (8): CSE1L DDB1 DHX9 KIF11 KPNB1 MCM7 RRM1 SMC4
